Paper: PMC12735546
Source: Rummagene, which extracts columns of genes from supplementary tables. Genes are given as human symbols even where the study used another organism, and not in the table's order.

Column: molecules-30-04823.nxml-Table_1-Atom_Number
Genes (5): C3 C4A C2 C5 C6
